Source: Rummagene, which extracts columns of genes from supplementary tables. Genes are given as human symbols even where the study used another organism, and not in the table's order.

Genes (6): SMPD3, CCDC102B, IGF1, GRM5, CHST11, TEAD4
Column: genes-15-00524.nxml-Table_2-Genes

Paper: PMC11050503
